Paper: PMC7490420
Source: Rummagene, which extracts columns of genes from supplementary tables. Genes are given as human symbols even where the study used another organism, and not in the table's order.

Column: 41467_2020_18386_MOESM7_ESM.xlsx-Nearest_Genes-Unnamed_6
Genes (15): ABCB11, BABAM2, CERS6, CRY2, DPYSL5, ELP1, FADS2, G6PC2, GRB10, MADD, MYL7, NOSTRIN, PACSIN3, SPC25, WARS1
